Paper: PMC11221791
Source: Rummagene, which extracts columns of genes from supplementary tables. Genes are given as human symbols even where the study used another organism, and not in the table's order.

Column: pgen-34-175.nxml-Table_2-Gene
Genes (9): CYP19A1, CYP1A1, CYP1B1, CYP2C19, CYP2C8, CYP2C9, CYP2D6, CYP3A5, CYP4F2
